Gene lists read by software from the paper's tables and supplementary files (Rummagene). Names were converted to human gene symbols, whatever the organism studied; row order is not kept.

Genes (5): CCR5, CCR6, CD4, CXCR4, GAPDH
Column: pone.0073116.nxml--Candidate
Caption: line, hepatic cells and PBMC by RT-PCR using the primers specific for the ORF (**Table 1**)  mRNA expression of coreceptor candidates, CD4 and GAPDH in various cellsCCR6CCR5CXCR4CD4GAPDH

Paper: PMC3757016
